Paper: PMC5457497
Gene lists read by software from the paper's tables and supplementary files (Rummagene). Names were converted to human gene symbols, whatever the organism studied; row order is not kept.

Column: ncomms15264-s5.xlsx-Sheet1-Supplementary_Data_4
Caption: Supplementary Data 4HTLV-1/BLV transcript-interacting host gene list
Genes (74): ARHGEF4, BRCC3, CA10, CDX1, CENPQ, CGGBP1, COL22A1, DDX10, DNMT3A, DSG1, DSG2, DSG4, ELF2, FAM168B, FARS2, FOXR2, GAS6, GNGT1, HECTD1, HUWE1, ICA1, IL12A, IRS2, KCND2, KLHL14, KPNA3, KSR1, LCORL, LHPP, LYRM4, MAST4, MCC, MMUT, MSH2, MTCP1, MYCBP2, N4BP2, NAPG, NF1, NUMB, OSBP, OSBPL8, PDGFRB, PPP1R12C, PRPSAP2, RAPGEF6, RASA3, RBFOX1, RGCC, RRAGB, SCAF8, SEC11C, SEPTIN11, SMAD2, SNIP1, SNUPN, SPOCK1, SPSB1, STARD7, STK17A, STK31, STX5, TCF4, TLE4, TLR9, TMEM67, TMSB15B, TNKS, TOR1AIP2, TRNAU1AP, UBASH3B, UBE2D3, VPS39, WDR82

Column: ncomms15264-s3.xlsx-Ovine_tumors_BLV-Unnamed_3
Caption: Supplementary Data 2Characterization of BLV/HTLV-1 tumor samples based on DNA-seq and RNA-seq
Genes (26): ARHGEF4, CGGBP1, COL22A1, ELF2, FAM168B, FOXR2, GAS6, ICA1, IRS2, KLHL14, KPNA3, KSR1, LHPP, MYCBP2, N4BP2, NF1, OSBPL8, PRPSAP2, RAPGEF6, RASA3, RRAGB, SCAF8, SNIP1, STARD7, UBASH3B, WDR82

Column: ncomms15264-s3.xlsx-Bovine_tumors_BLV-Unnamed_3
Caption: Supplementary Data 2Characterization of BLV/HTLV-1 tumor samples based on DNA-seq and RNA-seq
Genes (14): BRCC3, CDX1, DDX10, HUWE1, MSH2, NAPG, PDGFRB, PPP1R12C, SEPTIN11, SPOCK1, TCF4, TMEM67, TNKS, UBE2D3

Column: ncomms15264-s3.xlsx-Human_tumors_HTLV-1-Unnamed_3
Caption: Supplementary Data 2Characterization of BLV/HTLV-1 tumor samples based on DNA-seq and RNA-seq
Genes (34): CA10, CENPQ, DNMT3A, DSG1, DSG2, DSG4, ELF2, FARS2, GNGT1, HECTD1, IL12A, KCND2, LCORL, LYRM4, MAST4, MCC, MMUT, NUMB, OSBP, RBFOX1, RGCC, SEC11C, SMAD2, SNUPN, SPSB1, STK17A, STK31, STX5, SV2C, TLE4, TLR9, TMEM67, TMSB15B, TRNAU1AP
